Paper: PMC3938081
Source: Rummagene, which extracts columns of genes from supplementary tables. Genes are given as human symbols even where the study used another organism, and not in the table's order.

Column: 1472-6882-14-68.nxml--Unnamed_0
Caption: presence of Zyflamend, mRNA expression of all HDACs tested (HDAC 1–7) was reduced by **3**  Effects of Zyflamend or TSA on cell proliferation, protein expression of various histone deacetylases and p21 (relative to controls)HDAC1HDAC2HDAC3HDAC4HDAC7p21Relative cell proliferation
Genes (7): HDAC3, HDAC6, HDAC7, HDAC5, HDAC2, HDAC1, HDAC4

Column: 1472-6882-14-68.nxml--Compounds
Genes (6): HDAC3, TCEAL1, HDAC4, HDAC2, HDAC7, HDAC1
